Source: Rummagene, which extracts columns of genes from supplementary tables. Genes are given as human symbols even where the study used another organism, and not in the table's order.

Genes (20): COL25A1 PAPSS1 ETNPPL CFI SEC24B CYP2U1 PPA2 EGF SGMS2 HADH RPL34 ELOVL6 ENPEP PITX2 GAR1 TBCK LEF1 ARHGEF38 TACR3 MCUB
Column: 41514_2025_264_MOESM2_ESM.xlsx-Celegans_ortholog_proteins-Ensembl_ID; 41514_2025_264_MOESM2_ESM.xlsx-Celegans_ortholog_proteins-HGNC_Symbol

Paper: PMC12484612
